Paper: PMC6160236
Source: Rummagene, which extracts columns of genes from supplementary tables. Genes are given as human symbols even where the study used another organism, and not in the table's order.

Column: pgen.1007664.s005.xlsx-S2_Table-Unnamed_2
Caption: initial proteins, 60 proteins were identified in a total of 21 protein-protein interaction clusters (**S2 Table**)  Cluster analysis of interacting proteins.Each cluster was color coded as found in Fig 10B. The number of proteins in each cluster, the protein name, ID, and description is provided.(XLSX)  Click here for additional data file
Genes (44): CUBN LSS TFE3 OGN PITRM1 BAG3 COL1A1 ARHGEF5 PIK3CA EHD2 GAS6 TMPRSS6 STAG1 COL1A2 PLCH2 LPXN ITGA1 FBXL16 PDE9A SNCA STUB1 TNC EPN2 HBE1 TF DAB2 MFGE8 GNA13 ALDH2 PHLPP1 MCM9 DHRS4 MAPT FBXO38 ZC3H14 ITGA3 FMOD RBSN ATR FBXO32 P4HA1 PRKG2 VHL PINK1
